Paper: PMC6738092
Gene lists read by software from the paper's tables and supplementary files (Rummagene). Names were converted to human gene symbols, whatever the organism studied; row order is not kept.

Column: 41416_2019_486_MOESM6_ESM.docx-0-Upregulated_genes; 41416_2019_486_MOESM5_ESM.docx-0-Gene_symbol
Caption: included 42 significantly overexpressed and 57 downregulated genes (Table 1, Supplementary Tables 5 and **6**)  Mean value, standard error of the mean (SEM), subtraction and weighted average difference (WAD) ranking in the 99 genes significantly associated with lymphovascular invasion
Genes (97): ACTG2 ANG ANXA1 APOC1 APOE C1S CALML5 CCNB2 CDC42EP4 CDCA5 CEBPD CFB CFD CLIC6 COX6C CXCL12 CXCL14 CYBRD1 CYP4X1 DCN DKK3 DNAJA4 DPYSL2 DUSP1 EEF1A2 EEF1B2 ELF3 ERBB2 FBLN1 FCER1A FCGBP FGD3 FOS FST GAS1 GNAS GSTP1 HBA2 HBB HLA-DQA1 HMGA1 HMGB3 HSPB1 IDH2 IFI27 IL17RB ISG15 KRT18 KRT19 KRT7 KRT8 LAPTM4B LRRC26 LY6E MAOA MFAP4 MGP MMP11 MT1E MX1 NDP NHERF1 NINJ1 NME1 NOP56 PDGFRL PGAP3 PITX1 PLGRKT PTTG1 PYCARD RPL3 S100A4 S100P SCD SELENOM SERPINA3 SERPINE2 SGCE SLC40A1 SLC44A1 SPDEF SRPX STC2 SUSD3 TM7SF2 TNS3 TPM2 TXNIP UBD UBE2C UBE2S UCP2 VIM VTCN1 YWHAZ ZBTB20

Column: 41416_2019_486_MOESM2_ESM.docx-0-Genes
Caption: WAD assay in both (1) the Nottingham cases in the METABRIC cohort (n = **2**)  List of top 350 genes significantly associated with lymphovascular invasion in the remaining METABRIC cases
Genes (337): ACTB ACTG1 ACTG2 ADIRF ADM AGO2 AGR2 ALCAM ALOX5 ALOX5AP ALPL ANG ANXA1 APOC1 APOD APOE ARL6IP1 ARMCX1 ASAP1 ATG101 ATP5F1E ATP5PD ATP6V0B ATP9A AURKA BCAS4 BOLA2 BOLA2B BST2 BZW2 C19orf33 C1S CA2 CALML5 CAMK2N1 CANT1 CAPS CCDC92 CCNB2 CD24 CD248 CDC20 CDC42EP4 CDCA5 CDS1 CEBPD CERS6 CFB CFD CGNL1 CHI3L2 CITED4 CKMT1B CLDN3 CLEC3A CLIC6 CLIP3 CLN3 CMTM7 CNTNAP2 COL16A1 COL4A5 COL6A1 COPS5 COX6C CPNE3 CRIP1 CRISPLD2 CRTAP CSE1L CSNK1E CST3 CSTB CUEDC1 CXCL10 CXCL12 CXCL14 CYBRD1 CYC1 CYP4X1 CYP4Z1 DCN DDIT4 DENND1B DKK3 DNAJA4 DNAJC12 DPYSL2 DUSP1 ECHDC2 EEF1A2 EEF1B2 EEF1G EGR1 EIF3E EIF3G ELF3 ENPP5 ERBB2 ERGIC1 EZR FAM110A FBLN1 FBLN2 FCER1A FCGBP FGD3 FGFR3 FOS FOSB FOXC1 FRMD6 FSCN1 FST GADD45A GAPDH GAS1 GATA3 GGCT GINS2 GLA GNAS GRB7 GRINA GSDMB GSE1 GSN GSTM2 GSTP1 H2AC6 H2AX H4C3 HBA2 HBB HERPUD1 HLA-A HLA-B HLA-DQA1 HMGA1 HMGB3 HNRNPA1L2 HSPB1 ID3 IDH2 IFI27 IFI44L IFIT1 IL17RB ISG15 ITM2A ITM2B JCHAIN JUN KRT15 KRT17 KRT18 KRT19 KRT6B KRT7 KRT8 LAPTM4B LIAT1 LPIN1 LRRC26 LTF LY6E MAL2 MAOA MAP3K20 MAPT MCM4 MFAP4 MFGE8 MGP MLPH MMP11 MMP7 MRPL27 MT1E MT1G MT1X MX1 MYC MYH11 MYL6 NAPRT NAT1 NCOA3 NDP NFIX NHERF1 NIBAN1 NINJ1 NME1 NME4 NOP56 NOSTRIN NQO1 NTN4 NUCB1 NUDT1 NUSAP1 ORMDL3 PABPC1 PAM PBX3 PCLAF PCOLCE PDGFRL PDLIM1 PGAP3 PGM1 PIP PITX1 PLAT PLGRKT PLPP3 PLSCR3 POLR3GL PPIC PRAG1 PRC1 PRDX1 PRDX2 PRNP PSMB3 PTGDS PTK2 PTPN1 PTTG1 PUF60 PYCARD QPCT RACGAP1 RBBP8 RNASE1 RPL19 RPL3 RPL30 RPS19 RPS26 RRM1 RTL8C S100A16 S100A4 S100P SACK1H SAT1 SBSPON SC5D SCD SCGB1D2 SCPEP1 SDCBP SELENOM SEMA6A SERF2 SERHL2 SERPINA1 SERPINA3 SERPINE2 SEZ6L2 SFRP1 SGCE SHTN1 SLC1A5 SLC33A2 SLC38A1 SLC39A11 SLC40A1 SLC44A1 SLC52A2 SLC5A6 SLC7A2 SNX3 SORD SOX18 SPDEF SPP1 SQLE SRP9 SRPX ST3GAL1 STARD10 STAT1 STC1 STC2 STIP1 STK3 SUSD3 TCIM TDG TFF3 TGFBR2 TGOLN2 THEM6 TM7SF2 TMBIM6 TMED3 TMEM101 TMEM106C TMEM14C TMEM62 TMEM97 TNC TNFRSF14 TNFSF10 TNS3 TOP2A TP53INP1 TPM1 TPM2 TSC22D1 TSPAN13 TUBA1B TUBB2B TUFM TXNIP UBD UBE2C UBE2E3 UBE2S UCP2 VIM VPS28 VTCN1 WLS WWP1 YBX3 YJU2B YWHAZ ZBTB20 ZDHHC8 ZFP36 ZFP36L2 ZHX1 ZNF148

Column: 41416_2019_486_MOESM1_ESM.docx-0-Gene_symbols
Caption: Analysis of mRNA expression data from METABRIC has been previously described.**1**  List of top 350 genes significantly associated with lymphovascular invasion in the Nottingham cohort
Genes (337): ABCB9 ACKR1 ACOX2 ACP5 ACTB ACTG1 ACTG2 ADAM15 ADH1A ADIRF AGR3 AKR1C2 AKR1C3 AKT1 ALDH2 ALDH3A2 ALDOA ANG ANKRD30A ANXA1 APOC1 APOD APOE ARHGDIA ARHGEF2 ARHGEF3 ARHGEF6 ARID5B ARL6IP5 ASNS ATP2A2 ATP5F1B ATP5F1C ATP6AP1 ATP6V1B1 AZGP1 BCAP31 BCL2 BEX1 BTG1 BTG2 C1S CA12 CALM1 CALML5 CAP2 CAV1 CAVIN1 CAVIN3 CCDC25 CCL15 CCL5 CCN5 CCNB2 CCND2 CD24 CD36 CDC42EP4 CDCA5 CDH1 CDR2L CEBPD CFB CFD CHCHD2 CHPT1 CIDEA CIDEC CITED2 CLDN7 CLIC6 CNN3 COL8A1 COL9A2 COMMD6 COMP COPG1 COX5A COX6C CPA3 CPB1 CRYAB CSTB CTDSPL CTSD CXCL12 CXCL14 CYB561 CYBRD1 CYP4X1 DBNDD1 DCN DEPP1 DKK3 DNAJA4 DPT DPYSL2 DPYSL3 DUSP1 ECM2 EEF1A2 EEF1B2 EFEMP1 EIF3E EIF3L ELF3 EPN1 ERBB2 ESR1 F13A1 FABP4 FASN FAU FBLN1 FBP1 FCER1A FCGBP FERMT2 FGD3 FLNB FMOD FOS FOXA1 FOXO3 FST FTH1 FTL GAS1 GAS6 GBP2 GFRA1 GIPC1 GLYATL2 GNAS GPI GPX3 GRN GSTM2 GSTP1 H2BC12 H4C3 H4C8 HBA2 HBB HCST HLA-DMA HLA-DPA1 HLA-DQA1 HLA-DQB1 HLA-DRA HMGA1 HMGB3 HOXB2 HSP90AA1 HSP90AB1 HSPA1A HSPB1 HSPD1 IDH2 IFI27 IFI6 IFITM1 IFITM2 IGFBP4 IL17RB IL6ST IRX3 ISG15 ITPRIPL2 KLHDC9 KRT18 KRT19 KRT7 KRT8 LAPTM4B LASP1 LGALS1 LGALS3BP LMTK3 LPAR1 LRRC17 LRRC26 LSM1 LUM LY6E MACROH2A2 MAOA MBOAT7 MDH2 MDK MELK MFAP4 MFAP5 MGP MGST1 MMP11 MMP9 MT1A MT1E MT2A MTURN MX1 MXRA5 MYB NDP NFIB NFKBIZ NHERF1 NINJ1 NME1 NOP53 NOP56 OMD P4HB PALLD PDGFRL PDK3 PFKP PGAP3 PGGHG PHGDH PIP PITX1 PLAC9 PLGRKT PLIN4 PLS3 POLB POLD2 PPP1R1B PPP1R3C PPP6R2 PROM2 PRRX1 PTTG1 PYCARD RAI14 RARRES2 RBP1 RERG RFTN1 RGCC RNASE1 RPL10A RPL21 RPL22 RPL24 RPL26 RPL27 RPL27A RPL3 RPL35 RPL35A RPL36 RPL5 RPS13 RPS14 RPS17 RPS18 RPS20 RPS27 RPS28 RPS3 RPS6 RPS9 RPSA RSL24D1 RUSC1 S100A4 S100A6 S100A8 S100A9 S100P SAA1 SCD SCUBE2 SELENOM SERPINA3 SERPINE2 SERPINF1 SEZ6L2 SFRP4 SGCE SHISA2 SLC25A5 SLC38A1 SLC40A1 SLC44A1 SLC52A2 SLC7A5 SMARCA1 SMIM19 SOCS2 SPDEF SRARP SRPX STC2 SUSD3 SYBU TACSTD2 TCEAL4 TCEAL9 TFAP2A TFF1 TGFBR3 THBS2 TM7SF2 TMED9 TMSB10 TNS3 TOMM7 TPM2 TPSAB1 TPST2 TSPAN9 TSPYL5 TUBA1C TUBB TUFT1 TXNIP UBA1 UBD UBE2C UBE2S UCP2 ULK1 VCAM1 VDAC2 VIM VTCN1 WNK4 XBP1 YWHAQ YWHAZ ZG16B ZMIZ1 ZNF217
